Gene lists read by software from the paper's tables and supplementary files (Rummagene). Names were converted to human gene symbols, whatever the organism studied; row order is not kept.

Genes (32): ABCA1, ACTA2, APOBEC3H, ASTN2, ATP1A4, BAIAP2L1, CDKN1A, CHD9NB, CRACR2B, DPYSL4, EDA2R, EPS8L2, FCGBP, FDXR, FLNC, GDF15, IGDCC4, LOC400499, LRRC43, NCF1, OLFM1, PADI4, PHLDA3, PLK2, SDC1, SHD, SLC4A11, SMPD3, SULF2, TNFRSF10C, TOGARAM2, UNC13A
Column: mmc2.xlsx-Cas9-Differentially_expressed_genes_in_SCD_HSPCs_electroporated_with_Cas9_nuclease_vs_mock-electroporated_SCD_HSPCs

Paper: PMC12629801
